Source: Rummagene, which extracts columns of genes from supplementary tables. Genes are given as human symbols even where the study used another organism, and not in the table's order.

Genes (6): ITGAV, ITGB3, ITGB5, TNF, VEGFA, YWHAZ
Column: cells-13-01336.nxml-Table_1-Symbol

Paper: PMC11352487
